Paper: PMC8463074
Gene lists read by software from the paper's tables and supplementary files (Rummagene). Names were converted to human gene symbols, whatever the organism studied; row order is not kept.

Column: elife-66417.nxml--Unnamed_3
Caption: and showed overrepresentation of pathways such as interferon, immune, and cytokine signaling (Figure 4D, **Table 5**)  Downregulated genes and pathways: healthy vs COVID-19 lung (GSE151764)CD226CD160FOXP3CRTAMCCR6CEACAM8PTGS2
Genes (7): CCR4, GRAP2, IRS1, ITK, KLRG1, MMP9, RORC

Column: elife-66417.nxml--Unnamed_4
Genes (7): CCR6, CD160, CD226, CEACAM8, CRTAM, FOXP3, PTGS2
